Gene lists read by software from the paper's tables and supplementary files (Rummagene). Names were converted to human gene symbols, whatever the organism studied; row order is not kept.

Genes (48): ASF1B, ASPM, BRI3BP, CCR7, CRTAP, CRYGD, DAAM1, DEGS1, EPDR1, FOXM1, GABPA, GMNN, GTF2F1, HDHD2, HELLS, HLF, HNRNPD, IER3IP1, IRAK3, MAFB, MOB1B, MRPS6, MTHFD2, NFATC1, NME1, PACSIN1, PCCB, PDLIM4, PLK4, PPP2R2D, PRKCH, RAB34, RAD18, RBM15, RBPMS, SFMBT1, SFXN1, SIL1, SKI, SLC40A1, SNX5, SPARC, SPRY4, SULF2, SUZ12, UCP2, USP3, ZFP36L2
Column: pbio.0030254.st006.xls-Supp_Table_6-Table_S6_Morpholino_sequences_for_targeted_genes
Caption: these, we identified a putative zebrafish ortholog for 86, and designed MOs against 61 (**Table S6**)  Morpholino Sequences for Targeted Genes(20 KB XLS)  Click here for additional data file

Genes (47): ABCB1, BMP6, CCDC59, CDKN1A, CNOT6L, CRTAP, CRYGD, CSTB, CTSS, DDX5, FOXO1, GSTM2, GTF2F1, GUCY1A1, H1-2, HLA-DMB, HLA-DOA, HLA-DPB1, HLA-DRA, HLA-DRB1, HLA-DRB3, HLA-DRB4, ICAM3, IRAK3, JUND, KLF5, KRT18, KRT4, LRP10, MAGED2, NFATC1, NFE2L2, PER1, PPP1CB, PTK2B, RAB21, RAB34, RNF7, RPL28, RPL37, SKI, SLCO1B3, SLCO3A1, SOCS2, SSBP2, TRIM8, TUBG2
Column: pbio.0030254.st005.xls-Supp_Table_5-Unnamed_1
Caption: Ramalho-Santos et al. [13] identified 16 likely orthologs and 38 common gene family members (**Table S5**)  Comparison of Conserved Rholo-Enriched Genes with Ramalho-Santos et al. [13] Dataset(22 KB XLS)  Click here for additional data file

Genes (12): CCR7, FOXM1, IER3IP1, IRAK3, MAFB, MRPS6, PRKCH, SLC40A1, SNX5, SPARC, SPRY4, SUZ12
Column: pbio.0030254.st007.xls-Supp_Table_7-Table_S7_Complete_phenotypic_descriptions_for_the_14_zebrafish_morphants_with_confirmed_blood_defects
Caption: indicating that the hematopoietic defect is not secondary to a vascular phenotype (Figure 4; **Table S7**)  Complete Phenotypic Descriptions for the 14 Zebrafish Morphants with Confirmed Blood Defects(19 KB XLS)  Click here for additional data file

Genes (204): ABCB1, ABCB10, ADA, ALOX5, ANK1, APOBEC3B, ARMCX2, ARRDC2, ASF1B, ASPM, ATAD2, AURKA, BMP6, BRAP, BRI3BP, C6orf89, CALD1, CCDC50, CCN1, CCNB1, CCR7, CD36, CDC25A, CDCP1, CDKN1A, CENPK, CHEK1, CLYBL, CPAP, CPO, CRTAP, CRYGD, CSTA, CTSS, DAAM1, DCK, DCP2, DEGS1, DHFR, DLC1, DLK1, DYNLL2, EBF1, EPDR1, EVI2A, EVI2B, EZH2, FN1, FOXM1, G0S2, GABPA, GGH, GGTA1, GMNN, GMPS, GNG2, GPR65, GRPEL1, GSR, GTF2F1, GUCY1A1, H1-2, H2AC18, H2BC12, H2BC5, HACD3, HADH, HBA1, HBB, HBD, HBG1, HBG2, HELLS, HLA-DMB, HLA-DPB1, HLA-DRA, HLA-DRB1, HLA-DRB3, HLA-DRB4, HLF, HMGA2, HMGB2, HNRNPD, HPSE, IER3IP1, IGFBP5, INSIG1, IRAK3, IRF8, ITGA2B, JAML, KLF5, KNL1, KRR1, KRT18, KRT4, LAT, LCK, LEF1, LNPEP, LRR1, LTBP1, LY9, MAD2L1, MAFB, MAT2A, MCM4, MCM5, MCM6, ME2, MECOM, MEF2A, MIPEP, MKI67, MME, MOB1B, MRPS6, MS4A1, MTCH2, MTHFD2, MYCT1, MYLK, NBL1, NEDD9, NFATC1, NID1, NME1, P2RX5, PACSIN1, PBRM1, PCCB, PCLAF, PCNA, PDGFD, PDLIM4, PF4, PFDN6, PGAM1, PLK4, PMEPA1, POGK, POLE2, PPBP, PPP1CB, PPP2R2D, PRKCH, PSME3, RAB34, RAD18, RAD51AP1, RAPGEF3, RBM15, RBPMS, RGL4, RHCE, RIMS3, RRM1, RRM2, S100A8, SCN3A, SFMBT1, SFXN1, SGPP1, SHCBP1, SIL1, SKI, SLAMF7, SLC25A37, SLC40A1, SLC4A1, SLCO1B3, SLCO3A1, SNX5, SPA17, SPARC, SPON1, SPPL2A, SPRY1, SPTA1, SSX2IP, SULF2, SUZ12, TCEAL2, THBD, TK1, TMC8, TOP2A, TPM1, TRH, TRIT1, TRUB1, TTF1, TUBB1, TUBG2, TYMS, UCP2, UGCG, USP3, XK, ZBTB4, ZEB2, ZNF165, ZNF331, ZWINT
Column: pbio.0030254.st003.xls-Supp_Table_3-Unnamed_1
Caption: and BM with a fold change greater than 1.5 in either UCB or BM (**Table S3**)  Conserved Probe Sets Differentially Expressed between Rholo and Rhohi Cells from Both UCB and Adult BM (p < 0.05 and FC > 1.5 in Either UCB or BM)(75 KB XLS)  Click here for additional data file

Genes (8): BMI1, CTNNB1, GATA2, HOXB4, LMO2, MPL, NOTCH1, TAL1
Column: pbio.0030254.st004.xls-Supp_Table_4-Unnamed_1
Caption: similar trends were seen in UCB Rholo cells, these differences were not statistically significant (**Table S4**)  Fold Changes, p-Values, and Average Expression Levels for Genes with Well-Established Roles in HSC Proliferation and Differentiation(17 KB XLS)  Click here for additional data file

Genes (8): ABCB1, BMP6, CDC25A, DLK1, HELLS, MAFB, MECOM, S100A8
Column: pbio.0030254.st008.xls-Supp_Table_8-Table_S8_Q-RT-PCR_primer_sequences
Caption: s denaturation and 60 °C for 1 min. annealing/elongation containing 100 nM gene-specific primers (**Table S8**)  Q-RT-PCR Primer Sequences(16 KB XLS)  Click here for additional data file

Genes (1435): AAMP, ABAT, ABCA1, ABCB1, ABCB10, ABCC9, ABHD16A, ABHD3, ABI2, ACAP1, ACAP2, ACP1, ACSL6, ACTN3, ACTR3, ADA, ADA2, ADAM23, ADCY7, ADCY9, ADGRB2, ADGRV1, ADH1B, ADH1C, ADORA2A, ADRA2C, AGFG2, AGPAT4, AGPS, AK2, AKAP17A, AKT2, ALCAM, ALDOB, ALOX12, ALOX5, AMBP, AMD1, ANGPT1, ANK1, ANK3, ANKLE2, ANKRD23, ANOS1, ANP32D, ANXA1, ANXA11, ANXA6, AP2A1, AP3M1, API5, APLP2, APOBEC2, APOBEC3B, APOE, AQP1, AQP4, AREL1, ARF1, ARF5, ARF6, ARFIP1, ARHGAP33, ARHGAP6, ARHGEF10, ARHGEF12, ARID4B, ARL1, ARMC8, ARMCX1, ARMCX2, ARPP21, ARRDC2, ARSD, ASAH1, ASF1B, ASPA, ASPM, ATAD2, ATF6, ATF6B, ATF7IP2, ATG13, ATG4D, ATG7, ATP10D, ATP11A, ATP1A2, ATP1B1, ATP5F1E, ATP5MC3, ATP5MF, ATP5PB, ATP6V0A2, ATP6V0E2, ATP6V1E1, ATP8A1, ATPAF1, ATXN10, AURKA, AVIL, AVL9, AVP, B9D1, BAALC, BAG1, BAG4, BAG5, BAIAP2, BARD1, BASP1, BBS2, BCAP31, BCAS2, BCKDK, BCL6B, BCL7A, BCLAF1, BCO1, BCOR, BET1L, BIRC3, BLNK, BMAL1, BMP6, BPTF, BRAP, BRD4, BRD7, BRI3BP, BTBD8, BTN2A1, BZW1, C19orf53, C21orf91, C6orf62, C6orf89, CAB39, CACFD1, CALCA, CALD1, CAMKK2, CAPRIN1, CAPRIN2, CARD8, CASK, CAV1, CAVIN2, CBLL1, CBX5, CBX7, CCDC197, CCDC22, CCDC50, CCDC59, CCDC80, CCL18, CCL5, CCN1, CCNB1, CCNC, CCNL2, CCR7, CD109, CD164, CD226, CD36, CD44, CD52, CD58, CD99, CDC123, CDC14A, CDC25A, CDC42EP3, CDCP1, CDIP1, CDK17, CDK3, CDK5RAP1, CDKN1A, CDKN2B, CDR2L, CECR2, CELF1, CELF2, CENPK, CEP350, CEP68, CEP83, CFH, CFHR1, CHAF1B, CHD2, CHD6, CHEK1, CHRDL1, CHRNA10, CHRNE, CHST13, CHST15, CIPC, CIT, CKB, CKS2, CLC, CLCC1, CLDN1, CLDND1, CLEC4A, CLEC4E, CLIC2, CLN6, CLTB, CLTC, CLTRN, CLU, CLYBL, CMTM1, CNKSR1, CNOT4, CNOT6L, CNOT9, CNTN2, CNTN4, CNTNAP1, CNTNAP2, COL3A1, COL4A1, COL5A3, COL8A2, COL9A3, COPG2, COPS8, COX6A2, COX6C, CPA3, CPA5, CPAP, CPEB3, CPO, CPSF2, CPT1C, CRTAP, CRYGD, CSN1S1, CSNK1G1, CSRNP1, CSRP2, CST7, CSTA, CSTB, CSTF3, CTBP2, CTDSPL2, CTLA4, CTNNA1, CTNNA2, CTNND2, CTPS2, CTSB, CTSS, CUBN, CUL4A, CXCL13, CXXC1, CYBB, CYP20A1, CYP2A6, CYP2E1, CYP51A1, CYP7B1, CYSLTR1, CYTH1, CYTH2, DAAM1, DACH1, DCAF7, DCK, DCP2, DDX1, DDX5, DEGS1, DGCR2, DHDDS, DHFR, DHX15, DHX35, DHX36, DHX9, DICER1, DIMT1, DIO3, DIS3, DLC1, DLD, DLK1, DNAJB1, DNAJB12, DNASE1L3, DNM1, DNM1L, DOCK3, DOP1A, DPM1, DPP10, DPP4, DPP8, DPP9, DR1, DSEL, DSG2, DUSP10, DUSP22, DXO, DYNLL2, DYSF, DZIP3, E2F5, EBF1, EDDM3A, EEF2K, EFEMP1, EGLN1, EHMT1, EIF1AY, EIF2AK3, EIF2S1, EIF2S2, EIF4A1, EIF5A, EIF5A2, EIF5B, EIPR1, ELAVL4, ELF4, ELP5, EMCN, EMID1, ENPP1, ENSA, ENY2, EPB41L2, EPB41L3, EPB41L4B, EPB41L5, EPDR1, EPG5, EPHB2, EPM2AIP1, EPOR, EPS8, EPS8L3, ERAP2, ERBB3, ERCC1, ERRFI1, ESD, ETNK1, ETS1, EVA1C, EVI2A, EVI2B, EXOC6, EXOG, EXOSC3, EZH2, F13A1, FAIM2, FAM50A, FAM8A1, FARS2, FASN, FBLN2, FBXO3, FBXO9, FBXW5, FCGR3A, FCRL5, FERMT3, FES, FGFR2, FGFR3, FHL1, FIGN, FIGNL1, FKBP5, FKBP6, FKBP9, FLI1, FMNL2, FMNL3, FMO2, FN1, FOXC2, FOXM1, FOXN3, FOXO1, FOXP3, FRS2, FUT5, FUT8, FZD4, FZD7, G0S2, GABARAPL2, GABPA, GAD2, GADD45B, GAGE4, GAGE8, GAL, GAS2L1, GATA3, GBX2, GCFC2, GCH1, GCLM, GDAP1, GDAP1L1, GDE1, GEMIN7, GFER, GFM2, GGH, GGT7, GGTA1, GJA4, GJE1, GLIPR1, GLRX2, GLT8D1, GLUD1, GM2A, GMDS, GMIP, GMNN, GMPS, GNA11, GNAQ, GNAS, GNB5, GNG2, GNL1, GNPAT, GNRH1, GNRHR, GORASP2, GPALPP1, GPLD1, GPM6A, GPR137B, GPR174, GPR65, GRAMD1A, GRIN1, GRPEL1, GRPEL2, GSK3B, GSPT1, GSR, GSTA4, GSTM2, GSTM4, GTF2F1, GTF2H1, GUCY1A1, GULP1, GYG1, GYPE, H1-2, H2AC17, H2AC18, H2BC12, H2BC12L, H2BC5, H4C7, HACD3, HADH, HADHA, HAX1, HBA1, HBB, HBD, HBG1, HBG2, HBP1, HBS1L, HCAR3, HCFC2, HCN2, HDAC5, HDDC2, HDGFL3, HELLS, HERC2, HIGD1A, HLA-C, HLA-DMB, HLA-DOA, HLA-DOB, HLA-DPB1, HLA-DRA, HLA-DRB1, HLA-DRB3, HLA-DRB4, HLA-E, HLF, HMG20B, HMGA2, HMGB2, HNRNPA0, HNRNPD, HNRNPR, HNRNPU, HOOK1, HOXB4, HOXB6, HPS3, HPS5, HPS6, HPSE, HS3ST1, HSF2, HSPA4, HSPA8, HSPB2, HTR2C, HYCC1, HYI, HYOU1, IARS1, ICA1, ICAM3, ICOS, ID4, IDO1, IER3IP1, IFIT2, IFIT3, IGDCC3, IGFBP5, IGSF3, IKBKB, IKBKE, IL17D, IL17RB, IL20, IL36A, ILKAP, IMPA1, INIP, INPP5B, INSIG1, INSL3, INSR, IPO11, IRAG1, IRAK1, IRAK3, IREB2, IRF8, ISCA2, ISYNA1, ITFG1, ITGA10, ITGA2B, ITGB1BP2, ITGB5, ITSN1, JAK2, JAML, JCHAIN, JDP2, JPT1, JUND, KARS1, KCNK17, KCNMB3, KCNQ1, KCTD10, KDELR2, KGD4, KHDRBS1, KHDRBS3, KIF16B, KIF2C, KIF5B, KIF9, KLC1, KLF12, KLF2, KLF5, KLF7, KLHL5, KMT5A, KNL1, KNTC1, KRAS, KRR1, KRT16, KRT18, KRT4, KRT74, KRTAP4-4, KRTCAP2, KYNU, LAMA4, LAMP1, LAP3, LARGE1, LARP4B, LAT, LCK, LDB3, LDOC1, LEF1, LEPR, LGALS8, LGALSL, LGMN, LGR5, LIG4, LILRB1, LINS1, LMAN1, LMBR1L, LNPEP, LPAR5, LPIN2, LPXN, LRP10, LRP2, LRR1, LRRC2, LRRC3B, LRRFIP1, LRRN4, LSAMP, LSM1, LTB, LTBP1, LTBR, LY6G5C, LY9, MAB21L1, MACROD1, MAD2L1, MAFB, MAGEA6, MAGED2, MAGEE1, MALSU1, MAML1, MAML3, MAP2K3, MAP3K1, MAP3K13, MAP3K20, MAP3K7, MAPK11, MAPK12, MAPK1IP1L, MAPK9, MAPKAPK5, MAPRE2, MAPRE3, MARK3, MAT2A, MBNL1, MCF2L, MCHR1, MCM4, MCM5, MCM6, MDH1, ME1, ME2, ME3, MEAK7, MECOM, MED12L, MED28, MEF2A, MEF2B, MEF2C, MEFV, MEGF9, MERTK, METTL13, MFAP4, MGST1, MICAL2, MIPEP, MKI67, MLEC, MLLT3, MME, MMP28, MMS19, MN1, MNDA, MNT, MOB1B, MOBP, MORF4L1, MPHOSPH9, MPPED2, MRPL22, MRPS18B, MRPS22, MRPS6, MRTO4, MS4A1, MSH3, MSL3, MSRB2, MST1, MTCH2, MTFP1, MTHFD2, MTIF3, MTMR1, MTREX, MTX1, MUC1, MXD4, MYCN, MYCT1, MYH14, MYH9, MYLK, MYNN, MYO1C, MYO3A, MZF1, N4BP1, N4BP2L1, NAA30, NAAA, NAE1, NAMPT, NAP1L4, NARF, NAV1, NAV3, NBL1, NCAM1, NCDN, NCF4, NCKIPSD, NCOA1, NCOA7, NCOR1, NDN, NDUFA10, NDUFA12, NDUFV1, NECTIN4, NEDD4, NEDD8, NEDD9, NET1, NF1, NFATC1, NFATC3, NFE2L2, NFIA, NFIB, NFKB1, NFYA, NFYC, NGLY1, NID1, NIN, NIPAL3, NKRF, NLK, NLRC5, NLRP12, NLRP3, NME1, NOL3, NOP16, NOS1, NOSTRIN, NOTCH2, NPR3, NPRL3, NPTX2, NR1D2, NR1I2, NR2F2, NR3C1, NR3C2, NREP, NRG1, NRIP1, NRTN, NRXN2, NSD3, NSDHL, NTN3, NUCKS1, NUDCD1, NUDT14, NUDT16L1, NUDT21, NUDT9, NUP214, NUP50, OAS2, OFD1, OGA, OLIG2, OMD, OPN1MW, OPTN, OR10H2, OR2S2, ORC5, OSBP, OSBP2, OSBPL10, OSBPL2, OSBPL3, OTP, OXCT1, OXCT2, P2RX5, P2RY12, PACS1, PACSIN1, PAFAH1B2, PAICS, PAK1, PALM2AKAP2, PALS1, PANK3, PAPPA, PATJ, PBRM1, PBX1, PCBP2, PCCA, PCCB, PCDH7, PCDHA3, PCDHB3, PCDHGC3, PCIF1, PCLAF, PCNA, PCSK1, PCSK2, PDCD10, PDCD6, PDCL, PDE3A, PDE4D, PDE4DIP, PDE7A, PDE8A, PDGFD, PDLIM1, PDLIM4, PDZD2, PELI2, PENK, PER1, PEX11G, PEX16, PF4, PFDN2, PFDN6, PFKFB2, PFKL, PGAM1, PGBD3, PGGT1B, PHC3, PHKG1, PHPT1, PI4KB, PIBF1, PICK1, PIGB, PIGL, PIGQ, PIK3AP1, PIP4K2B, PIP5K1B, PKIG, PKLR, PKNOX1, PKP4, PLA1A, PLAUR, PLCB3, PLCL2, PLEK, PLEKHA1, PLEKHG3, PLG, PLIN1, PLIN3, PLK4, PLOD1, PLPBP, PLRG1, PLSCR1, PLTP, PMAIP1, PMEPA1, PMS1, POFUT3, POGK, POGZ, POLDIP2, POLDIP3, POLE2, POLH, POLN, POLR1H, POLR2C, POM121, POU2AF1, POU2F1, POU2F2, POU3F3, PPARD, PPBP, PPIA, PPID, PPIF, PPM1A, PPP1CB, PPP1R10, PPP1R13B, PPP1R2, PPP1R3C, PPP2R1B, PPP2R2D, PPP2R3A, PPP3CC, PRDM15, PRKCH, PRKX, PRLHR, PRLR, PRMT2, PRND, PROCR, PROK2, PRORP, PROS1, PRPSAP2, PRRC2C, PRRT1, PRRX1, PRUNE1, PSMD3, PSME3, PTK2, PTK2B, PTP4A1, PTP4A2, PTPN22, PTPRA, PUM1, PURA, PWP1, PWWP3A, PYGO1, QKI, R3HCC1L, RAB10, RAB14, RAB18, RAB21, RAB26, RAB29, RAB33B, RAB34, RAB35, RAB39B, RAB6A, RABGEF1, RAD18, RAD51, RAD51AP1, RAD54B, RAD9A, RALGDS, RAMP3, RANGRF, RAP1B, RAP1GDS1, RAP2C, RAPGEF2, RAPGEF3, RAPGEF5, RAPGEF6, RASA1, RASAL2, RASGRF1, RASL10A, RBFOX2, RBM12, RBM14, RBM15, RBM17, RBM26, RBM39, RBM5, RBP4, RBPMS, RBSN, RC3H2, RCC1, RCC1L, RCHY1, RDH5, RFC2, RFC3, RFNG, RFPL2, RFTN1, RFX5, RGL4, RGS18, RGS6, RHBG, RHCE, RHEB, RHOA, RIMS3, RNF41, RNF7, RNGTT, RO60, ROBO4, ROM1, RPL22, RPL28, RPL37, RPP14, RPRD1A, RPS14, RPS6KA2, RPS6KA3, RRAS, RRAS2, RRH, RRM1, RRM2, RRP8, RSF1, RTCA, RTKN2, RTN1, RTN4, RUBCNL, RUFY2, RUNX1, RUNX1T1, RUNX3, RXRA, RXRB, S100A8, SALL3, SAP30BP, SARDH, SART3, SAT1, SATB2, SAXO6, SCAMP1, SCAND1, SCEL, SCGB2A1, SCHIP1, SCML1, SCN3A, SDC4, SDK2, SEC16B, SEC61A1, SEC61A2, SEC62, SEL1L, SELE, SELENOH, SEPHS2, SEPSECS, SEPTIN7, SERPINA6, SERPINB1, SERPINB2, SERPINB9, SETBP1, SETD7, SF1, SF3A1, SF3B3, SFMBT1, SFPQ, SFSWAP, SFXN1, SGPP1, SH2D1A, SHCBP1, SHTN1, SIL1, SIN3B, SKI, SKIL, SLAMF7, SLAMF8, SLC12A2, SLC12A7, SLC15A4, SLC16A7, SLC17A9, SLC19A1, SLC22A15, SLC22A4, SLC24A1, SLC25A16, SLC25A25, SLC25A3, SLC25A37, SLC2A1, SLC2A5, SLC30A3, SLC35D2, SLC36A4, SLC37A4, SLC38A2, SLC40A1, SLC45A2, SLC4A1, SLC4A4, SLC5A2, SLC5A7, SLC7A6, SLC7A8, SLCO1A2, SLCO1B3, SLCO3A1, SLIRP, SLK, SLMAP, SMAD1, SMAD5, SMARCA2, SMC5, SMCO4, SMG5, SMG7, SMIM11, SMOX, SMPD1, SNAPC3, SNN, SNX1, SNX14, SNX16, SNX5, SNX6, SOAT2, SOCS2, SOD2, SORCS1, SORL1, SORT1, SOX17, SOX30, SOX8, SPA17, SPAG16, SPAG5, SPAG8, SPANXC, SPARC, SPARCL1, SPATA4, SPATA7, SPATS1, SPDEF, SPHK1, SPIDR, SPIRE1, SPOCK2, SPON1, SPP1, SPPL2A, SPPL2B, SPRED2, SPRY1, SPRYD7, SPTA1, SRP14, SRSF10, SS18, SS18L1, SSBP2, SSTR1, SSX2IP, ST3GAL1, ST7, STAG3, STAT1, STK11IP, STK17B, STK38, STK38L, STOM, STOML1, STRN, STX4, STXBP5, STXBP6, STYXL1, SUCLG2, SUDS3, SUFU, SULF1, SULF2, SUPT16H, SURF4, SUZ12, SYCP1, SYCP2, SYT1, TAF6L, TAGLN3, TAPBPL, TBC1D22A, TBC1D22B, TBCD, TBK1, TBX1, TBX3, TCEA1, TCEAL2, TCF7L2, TCFL5, TCIM, TCOF1, TDRD3, TECR, TESPA1, TEX14, TFDP2, TFEC, TFG, TFPI, TFRC, TGS1, THBD, TIAM1, TIGAR, TIMM10, TIMM17A, TIMM23, TIMP3, TJAP1, TK1, TM2D2, TMBIM1, TMC8, TMED2, TMEFF2, TMEM121B, TMEM123, TMEM183A, TMEM242, TMEM37, TMF1, TNFAIP1, TNFAIP3, TNFRSF11A, TNFRSF19, TNFRSF25, TNFRSF9, TNFSF13, TNFSF8, TNKS, TNNC1, TNXB, TOB1, TOMM70, TOP2A, TOR1AIP1, TOR3A, TOX4, TP53I11, TPBG, TPD52L2, TPM1, TPM2, TPP1, TRA, TRAF4, TRAF7, TRAM1, TRAPPC4, TRAT1, TRD, TRDN, TRH, TRIM25, TRIM8, TRIO, TRIP12, TRIT1, TRO, TRPM6, TRPM7, TRUB1, TSN, TSPAN16, TTBK2, TTC3, TTC7A, TTF1, TTLL5, TTN, TTYH2, TUBB1, TUBG2, TUBGCP6, TULP1, TUSC3, TXNIP, TYMS, TYRO3, U2AF1, UBA2, UBE2G1, UBE2I, UBE2K, UBE2R2, UBE2V1, UBE3B, UBN1, UBQLN4, UBR1, UCN, UCP2, UFM1, UGCG, UHMK1, UNC13B, USF1, USP14, USP3, USP38, UTP14C, UTRN, VAMP3, VAMP4, VASH1, VBP1, VCL, VCP, VCY, VEGFD, VGF, VIP, VPS13B, VPS26C, VWF, WAPL, WASF2, WASL, WBP11, WDFY1, WDFY2, WDR20, WDR3, WIF1, WIPF1, WIPF2, WNT6, WSB1, WWP1, XAF1, XK, XPNPEP1, XRCC5, YAP1, YWHAG, YWHAZ, ZBP1, ZBTB4, ZBTB44, ZC2HC1C, ZC3H4, ZC3H7A, ZCCHC14, ZDHHC11, ZDHHC13, ZDHHC2, ZDHHC4, ZEB1, ZEB2, ZFHX3, ZFP64, ZFYVE21, ZHX2, ZNF160, ZNF165, ZNF182, ZNF207, ZNF226, ZNF274, ZNF319, ZNF331, ZNF33A, ZNF37A, ZNF397, ZNF398, ZNF404, ZNF43, ZNF444, ZNF451, ZNF571, ZNF75D, ZNF79, ZSCAN21, ZSCAN31, ZSCAN32, ZWINT
Column: pbio.0030254.st001.xls-Supp_Table_1-Unnamed_1
Caption: sets differentially expressed between Rholo and Rhohi cells from UCB and BM, respectively (see **Tables S1**)  Probe Sets Differentially Expressed between UCB-Derived Rholo and Rhohi Cells (p < 0.05)(437 KB XLS)  Click here for additional data file

Paper: PMC1166352
